Paper: PMC5517520 (part 41 of 64)
Source: Rummagene, which extracts columns of genes from supplementary tables. Genes are given as human symbols even where the study used another organism, and not in the table's order.

Column: 41598_2017_5960_MOESM5_ESM.xlsx-Supplementary_Table_5-Unnamed_310
Caption: (PKSP) search to identify novel putative substrates of these kinases. The resulting search produced 1234**5**  Supplementary Table 5
Genes (708): SRSF4, GAS2L1, ABTB3, ANKHD1, FARP2, NCOA1, BIRC3, BRWD1, TNRC6A, TRPM4, ZNF608, VPS35L, CCDC88C, SP8, RAI1, BCLAF3, FAM193B, KBTBD6, MLLT10, BRD4, PLEKHG3, RGCC, VPS13B, CSMD2, OBSCN, USH2A, CDK13, ZMYM6, MBTPS2, RUBCN, CX3CR1, MYRIP, PLEKHG4B, BICRAL, HOXD4, MTUS1, AFF1, HUWE1, RPRD2, LONP1, ATXN7L1, ADGRF5, MLH3, HOXD9, USP47, PTBP1, DCLK2, ZC3H3, HDAC9, DNTTIP2, CTR9, ZNF703, CEACAM20, ASXL3, GALNT11, SLC66A3, CLCN2, BCL6B, KMT2A, APC2, PATJ, LNX2, SRRM2, ERN1, ARK2N, PRR13, EIF3C, RMDN2, PPRC1, ATP2B2, KCNH3, NR1D2, ZFR, GOLGA5, TENT4A, OR1J4, GPR161, TRIM71, SHISA2, ARL6IP4, FBRS, FAM133B, SHE, FRMD6, FARP1, PPP1R26, PLCE1, IRAK1, C19orf33, EEIG1, DCP2, INO80, ARHGAP18, FNBP4, AP3B2, AMMECR1, SRGAP3, RBMS1, ABRA, SYTL1, DMKN, ZBTB1, MARK2, TENT4B, PRDM6, RFC1, UBR4, RALGDS, MYO16, SH3PXD2A, CTTNBP2NL, HADH, SETD1B, MEX3A, FER1L6, POU2F3, RTF1, NOLC1, ITGB1BP1, HECTD4, TSHZ1, TCP11L2, HDAC5, DDIT4, ZNF865, NEXN, NFE2L1, PYGB, PIKFYVE, DDX17, SMIM14, HECTD1, IYD, CFAP97, ASXL2, RAB3IP, C12orf43, CACTIN, ANKRD17, CEP57L1, PRKAG2, ZNF503, KIT, RP1L1, SOX11, BRDT, XRN1, MON2, OR52N4, IRS1, NSD2, PHF20L1, PITPNM2, ATP2B1, DGKZ, LZTS3, RBBP6, ZCCHC10, BRD2, MLLT3, TOPBP1, NTMT1, TTN, STARD3, DNAJB5, NHS, CTNND2, MAP3K7, PCIF1, RNF148, ERF, PGBD5, SCHIP1, CORO1B, CDYL, COBL, PRG4, CAMTA2, BLM, GMIP, CHD1, ZNF516, BCAR1, RUSC2, GLCCI1, HID1, HEATR6, MARK3, CUX1, SREK1IP1, LOC102724594, NAV3, PPIG, MUC12, GREB1L, SORCS3, JMJD6, TNKS, GGA1, GPATCH1, E2F4, ZNF318, NKAP, SLITRK2, ZNRF3, COL17A1, ACIN1, CIC, MUC19, SP4, PDK1, DBNDD2, BRWD3, KCTD16, PPP4R4, PPDPF, ARHGAP12, RBM15B, PHIP, NAF1, ZNF407, DISP2, MACF1, PNISR, XRCC1, INA, CHD8, PYGM, SRFBP1, WASF2, HEG1, CRYBG3, SOWAHB, GLI3, NCKAP5, CAMSAP2, MYC, PEAK1, BRD3, UBQLN4, EDC4, NAV2, LZTS2, PIK3C2G, CRAMP1, SACK1B, GNE, EAF2, CHD9, MLXIPL, PPP1R12C, PHLPP2, MLLT1, KDM6B, NCOR1, ARHGAP17, ZAP70, SLU7, GOLGA7B, BLTP1, VEZF1, ST6GAL1, EPAS1, DYRK1A, NR1D1, LRIG1, DDX52, EGR1, TCF20, UBE2E1, MTSS2, ANKRD6, S1PR3, TNRC18, RELA, ZSWIM2, SIPA1L1, DNER, USP24, KIR2DL5B, NRXN3, RSRC1, SOWAHC, ADCY3, ERBB4, ZBTB4, NDNF, KBTBD7, DEPTOR, ARMH4, FHOD3, LRFN2, NAP1L3, CASP8AP2, FANCM, RALGAPA1, TBC1D4, WNK2, FAM227B, SYN2, REXO1, EML1, TNRC6B, SEPHS2, R3HDM1, PEG3, ARID1A, MUC3B, C10orf71, PHF8, RUNX3, OLIG1, RNPC3, DACH2, FOSL1, RCC1, TTC7B, MCF2L, ANOS1, ANKRD13B, PWWP2A, SHISA3, TEX15, POU6F2, AXIN2, DLG5, TPST2, ZNF496, ARAP2, PFN1, TTC14, OLIG2, DMXL1, TNS2, TAB1, ARHGAP33, GTF2IRD1, AVL9, MAP3K10, EAF1, BLTP3B, PARG, PNN, SCRT1, SP3, KLF4, BRPF1, TMEM40, SPEN, C19orf44, TET2, RBM15, GSK3B, CBX2, DUSP15, AFF4, NOL8, GAK, PARP1, SGO2, PDS5B, CHRNA5, HASPIN, WDFY3, SALL2, RDX, RNF121, EML3, ARID4A, MAP3K21, B3GAT3, BICRA, SPRED3, USP49, ZMYND8, MICAL2, CAND1, MLLT6, CUL4B, FCMR, SPECC1, BAZ2B, DLG3, ANGPTL4, POU2F2, MCTP1, PRICKLE1, RANBP10, NPAS1, FOXP1, GREB1, CHD2, CMTM7, INTS12, TMCO2, MUC16, VPS13A, EPC1, CTSD, CCDC92, CXXC4, GTF2E2, NCBP3, HIRIP3, MYO18B, VHL, DDX42, MUC5B, EPS8, ATXN2, RAF1, BCOR, PDE11A, OTUD5, CWC22, RNF10, SERTAD2, HDAC4, ASCL4, SCML4, CCDC61, SPAG17, PCARE, TMEM259, PKD1L2, NBN, GLYATL2, CLASRP, ZNF106, ING3, KIF1A, CSRNP1, RHOBTB2, LDB2, SLAIN2, NEK10, BOD1L1, SYT12, UBQLN1, NANOGP8, U2SURP, SH3TC2, ZFHX4, KLHL1, SIGLEC9, HSPB7, UBTF, MAP4K4, TMEM131L, TRIP13, TIMM8A, PER3, GAB3, ATAD5, BAG3, JCAD, FOXF2, GPATCH8, PEX26, PHAX, PHLDB1, HOXA3, PRDM2, AHNAK, CEP350, FAM133A, TMEM70, HCK, CDH4, GAS2L2, FRY, ZFP36L2, SPATS2, KSR1, PUM2, SERTAD4, CHIC1, RFX2, BST2, DDX28, TP53BP1, SNAPC4, SEC14L1, UBAP1, NCK1, PLPPR3, SRRM3, PIAS1, BCLAF1, DYNAP, SATB2, ATXN7, CD44, GAS2L3, UNC13C, SRRM1, RNF126, CACNB4, SPTB, U2AF1L4, HDGFL2, MAPRE2, SZT2, CHD7, LRFN5, DLC1, RNPS1, ZBED6, FNIP2, MAGEC1, PABIR1, AKAP9, ANKRD46, GRAMD1C, MPRIP, EYA3, MYO18A, SMG1, TCP11, KCNA4, TRIOBP, SRRM5, ZFC3H1, CEP250, BRAF, CSRNP3, BHLHE22, IL9R, TWIST2, SCAF1, NEK4, PWWP3B, ANAPC16, ODAD3, PUM1, MUC3A, NKTR, ACTR5, EPHB6, POLR2F, IWS1, TIAM2, MAST4, BTBD3, SMARCE1, FRYL, CASKIN1, TRPM2, KAT6A, CRK, POU4F2, SEC24B, DCAF5, FAM120A, NKX6-1, HLA-C, ZNF300, AFF3, LGALS4, ZFP36L1, POM121L2, AMBRA1, ZNF423, FAM174B, CDKN2AIP, PYGL, TUBGCP6, MEIOC, ADSS1, SPATA2, CREBZF, MIGA1, TAB2, PDZK1, MTSS1, ALDH3A1, NRG3, GINM1, KLF16, PRKD2, CDSN, NHSL1, HOXA4, CUL7, FAT2, SETD2, NUP214, SFTPC, RIF1, GLI2, ARID3B, MON1B, ARHGAP9, RADX, ICE1, OTX1, USP4, CAPN3, CCR6, PKHD1L1, WRNIP1, RNF128, SETD1A, TSHZ3, PRRC2C, PRKAG3, MSN, MEX3B, NR4A1, AP3B1, LYRM4, EIF3CL, ZNF292, RAP1GAP, TRIP12, MORN4, ITPKB, DLGAP3, KIAA0232, KIR2DL5A, USP42, MEX3C, CELF1, TFDP2, MED1, NPAP1, MAGEA10, CARHSP1, BAHCC1, PRRC2A, STRA8, MAST2, NDRG3, ZNF618, PRELID1, SPATS2L, VPS51, DIP2A, TMEM237, MBD5, RSBN1, CYP2S1, DIP2B, MAGED2, ARID4B, WDR45B, ATP8B2, LRTM3, MED13, ATXN10, LIMCH1, ZDHHC5, DYRK1B, BLOC1S4, RASSF10, RIPK4, PLCB3, MEIOSIN, NEURL1B, PLPP6, REM2, P2RY4, EMD, RLIM, SOX4, ARPP21, NBEA, GBF1, GLDN, DSPP, DMBT1, DLGAP4, LRRK1, REEP1, SYCP2, KLF12, FLG2, HS6ST2, NAE1, LRRIQ1, NCK2, ZMYM4, ROBO2, ATN1, APC, SALL1, NRG2, CACNA1F, STXBP5L, MSANTD1, CHD3, KCNMA1, BPTF, U2AF1, FMN2, PLCH2, TIMM44, DNAH17, KIZ, PHC1, KIF3B, FGD4, DACH1, CIRSR, DDX3Y, AFF2, TEPSIN, ATXN2L

Column: 41598_2017_5960_MOESM5_ESM.xlsx-Supplementary_Table_5-Unnamed_311
Caption: (PKSP) search to identify novel putative substrates of these kinases. The resulting search produced 1234**5**  Supplementary Table 5
Genes (2189): P4HTM, MXRA5, ARHGEF40, BTG3, PCDHB8, EFNB1, ITGA5, ABI3BP, CTHRC1, GOLGB1, HEATR5A, AP1G2, ZMAT3, UBTF, ACACB, IKZF5, ZBTB37, APOBEC3C, AZIN1, MYO7B, ZC3H3, RBM15, PIAS4, STARD13, AP5B1, RHNO1, EVI5, RNF111, SDS, SUZ12, LRCH3, MTF1, CHD8, MTMR7, KLHL1, BIRC6, DNAAF9, SRPK3, ARFGEF1, TNRC18, MTX1, PCDHGA9, GALK1, CFP, KLHL22, ZNF777, JPH2, TRIP6, RABL6, KLC4, DCN, TEX2, ZNF169, ARPP19, MFSD12, WDR44, MAST4, LAMTOR4, ZNF521, RNF44, ATOSB, SACK1A, ASIC1, MTERF3, MYCBPAP, HOXB5, NPRL2, ZDHHC7, RAB44, BTN2A1, TEX14, OCIAD1, TRUB2, WDR73, SORCS3, MYO9A, ADAMTS18, PIDD1, FAM90A9, LRRFIP1, GPATCH2, QSER1, DTX3L, SFSWAP, NINL, SPEG, NEURL4, TESK1, FRMPD2, CPEB3, PLEKHA4, PRR22, MIER3, ITGA6, FGF10, CHIT1, ZBTB34, ZNF236, ANKS6, OR5AL1, PLEKHG5, AP3B2, BMP15, PCDHB2, ZNF865, KLRB1, ZBP1, AJAP1, GRIP1, PRKRA, APBB3, FAM227B, SYN2, SPATA32, NCAPD3, TOPBP1, ADAM15, MYCBP2, PJA2, PDZD7, PHF20L1, CCDC24, CEBPB, ELMOD3, WDR47, ARHGAP36, PAM, RAPGEF1, PRICKLE3, EPHB4, MLLT1, ANKRD27, GOLGA2, TRIM46, CNN2, GPR153, QPCT, PPP1R26, AHNAK, CXCL6, INTS1, ZNF608, NELFA, ABCA13, DEPDC5, CEP162, SYNE1, USP24, SPDEF, COL17A1, HUWE1, MAGED2, REXO4, FEM1A, SLC22A14, FCGBP, SGSH, ALMS1, ADGRF5, TTBK1, SMG1, RTN2, BRPF1, SIPA1L2, GGT6, CCDC88C, FOXC1, KDM3B, FAM114A1, NPHS1, DCHS1, KIF26B, PITPNM2, PRPF40B, PCNT, PCDHGC3, ARPP21, FXN, DDX54, ANKHD1-EIF4EBP3, CD274, DEPTOR, CYP17A1, STARD8, TBPL2, MRC1, PCDHGB1, SYNGAP1, SLC41A1, TSHZ3, RELA, HMGXB3, IL26, EVI5L, KMT2C, TUT1, CELSR1, AMIGO1, ATRX, SHANK3, EPB41L2, GRM2, IL10RA, PAH, JSRP1, AFF1, SIPA1, MYO1G, FAM171A1, CCDC116, FAM171A2, OBSCN, CMYA5, BSN, TNRC6C, REXO1, C10orf71, NHERF1, INAFM2, ATP8B2, GON4L, SP4, AIFM3, LRRK1, IP6K1, ZBTB21, SMG7, DACH1, IFNE, NOS3, OPN4, VGLL1, PHF12, FNBP4, PPP2R5C, IGFBP7, GPT2, SOX11, CYP3A4, PHLPP1, PRDM16, NLGN2, TANK, ABCC5, LRRN2, TONSL, GPX4, ASXL2, SNCAIP, CHST6, ARHGEF18, TTN, KLHL25, SSC5D, SLC27A5, KIAA2012, RFWD3, CAPN15, GRIN1, AQP5, OSBPL7, MYH7B, FA2H, CAPN6, UFL1, RIMS3, ERF, PACS2, LARP7, CERS1, CWC25, PHF14, EPHB6, BEGAIN, NR1D1, CD93, IL16, GAB3, AKAP13, PDE12, LPCAT3, SNPH, KIAA1143, SIGLECL1, GUF1, CWF19L2, PCDHGA12, MYNN, MPHOSPH10, ZFHX4, RFX7, EGR2, RIMKLA, SSH3, ADGRA3, KCTD5, NXPE2, SNX30, POM121, APBA3, EMSY, RP1L1, CRLF3, ZDHHC14, KIAA0586, SYT16, POU2F2, PTPRS, MTNR1A, PPCS, MYOM1, SUN1, TSPOAP1, CHD5, TPH1, ANKHD1, CDCA2, OR5D16, OXER1, WDR26, NAF1, ADGRG6, KRTAP4-16, ASB12, ZFYVE26, SPEN, PHOSPHO1, GPRASP3, EMX1, NUFIP2, KANSL1L, PNN, COLGALT2, SOX13, PDE3B, IQCE, NEK11, TMEM213, KRTAP1-3, FLOT1, AUTS2, SRRM2, SASH1, CGN, ACAN, CEP63, GUCY1B1, PCIF1, TBC1D1, MRPL54, MAPK8IP3, NODAL, CEP89, SLC25A43, PARP10, ZNF423, CUL4B, PIAS2, PKDREJ, NXPE4, PCDHGA6, PRAM1, FCGRT, BFSP2, SPTA1, AKNA, UBA1, MAP3K21, PACS1, OR51E1, ITPRID2, SHLD1, CHML, ARHGAP6, KRABD3, RAB11FIP5, NAIP, ZIC1, SLC17A2, KRT14, ATG5, EIF2AK3, PSG3, TPRN, SUOX, PCDHGA11, PHLPP2, PPID, RBM15B, SCAND1, GLE1, ARMC5, IDH3B, CNTN3, SPRY1, HSPG2, CRB3, LRRIQ1, TTLL11, TJAP1, TBX3, UTP4, DLGAP4, SETD1A, THUMPD3, CDH19, CACTIN, LMTK1, DLX2, EAF1, ITGA2B, RNPS1, OLIG3, SEC23B, BIN2, CLIP2, ZNF195, C6orf132, STXBP5, FAM90A23, SMPD3, MAP1LC3C, MEGF6, GPATCH2L, HEATR4, TTC14, PCDHGA8, ACTN1, ZNF587, SCML4, ASPSCR1, AKAP11, LETM1, ANKS3, BCL6B, ICA1L, CCNK, AMH, RAI1, DNHD1, ZACN, MAF, RDX, RAD51, PER1, DPH7, ROBO4, NR2C1, ALPP, CRACD, ZFPL1, MAP1B, ZNF407, RALGPS1, MRGPRX4, FDFT1, RUNX2, C2CD3, NKX1-1, POU6F2, THYN1, BRCA2, MAD2L2, CCNT1, PKNOX2, PDE1C, RNF181, KCNB1, PTCHD1, MBTD1, RCOR3, FAM194C, NKX6-1, C3AR1, PSMB9, SP140, UPK3B, EGR1, KLRC1, APBB1, USP31, PLXNA4, RALGAPA2, FAF1, BTBD18, RIMS1, RCC2, MED24, RUNDC3B, SMAD4, PALLD, CNTNAP5, TP53BP2, PCDHGB6, ADGRG4, FOXF2, JAK1, UNC13B, ATF5, SLAIN1, PTK7, TEX46, KBTBD7, TAF4B, KDM5A, PKHD1L1, NAPRT, SETD1B, L1CAM, ABCC2, GPRIN1, OPRD1, GOLGA7B, SAPCD2, VPS13D, MUC16, GJD4, BRD4, DBF4B, RIPOR2, ARHGAP32, CERS5, AK8, NDUFS8, TRMT2A, PLXNB1, FBXO43, SIX5, CMIP, SPOCD1, NOPCHAP1, URB2, C11orf58, OR51F2, PCDHB14, WNK4, CPNE5, ALPI, SPATA31E1, GRIP2, STRA6, FSIP2, EVA1B, DAGLA, KCNK7, PPP2R5E, PCDHGB3, CYB561, PRKAG2, PLEKHM1, SHANK1, MAGEC2, MX2, FARP2, HPS3, NHS, C2orf66, KDM4A, THG1L, TOGARAM2, MAZ, SREBF2, POLN, ERMARD, NCAPH, SERTAD4, ATXN7, PABIR2, RAP1GAP, CLASRP, HERC1, PTGER1, MED13L, ITGB4, OGG1, RPH3AL, NUP42, CAVIN1, ACIN1, PKP4, MVB12A, TTLL9, KDM6A, ZEB1, CTC1, BCL3, PPIF, SPTSSB, ZSCAN21, EEF1AKMT2, MAP7D3, CDC42EP5, GPS1, RGS9, NTRK1, LURAP1L, CHIC1, RUSC1, KAT6A, IMPG2, CASP8AP2, RGS12, ARHGEF25, OR10V1, HECTD4, TRAPPC8, BTBD8, NLRC5, TMTC2, PALM, RIPK3, RAB11FIP3, FBXO42, DEF6, TRAPPC12, TRIM67, SON, TCF7L1, DMAP1, PHIP, GSPT2, KBTBD6, ERCC5, BECN2, DENND1A, MYH15, SYDE2, IFI27, SORBS1, TCOF1, DSCAML1, ZBTB38, PIM1, SLC5A6, UNK, SNRNP200, C9orf152, ITIH3, LILRA6, TENT4A, STK36, NOTCH4, TCP11L2, KRT36, CNTNAP3B, TAP1, SRRM1, CDHR2, SLC10A5, SUPT16H, SGCA, HDAC4, SPINK2, TPH2, MLLT10, TMEM51, WDR62, CEP68, KRTAP10-11, HNRNPC, BRCA1, OR8D4, PHACTR1, FAM90A14, IRAK1, KLRC2, PRG4, ZNF281, PLEKHG6, RAB11FIP1, ZER1, PCDHB4, ADGRD1, MSH4, PABPC3, IFNW1, GFPT2, ZNF550, DNAAF1, LRTM3, SEPHS2, SULF1, PENK, PCDHAC1, LRRC43, NKG7, CFAP410, TRPM4, MUC5B, KANK1, ZXDB, ANKRD11, BORCS6, SMG9, SERGEF, VWA5B2, RPAP2, ARHGAP45, DMRTC1, KIF26A, PPP1R15B, SAMD14, LRIG2, EHBP1, PDGFC, TMEM115, POMP, PSD4, ALCAM, RLF, INTS12, TNIK, UBAP2, FXYD1, SHROOM2, PCNX1, CDH11, NAV1, PAK5, CABP1, C14orf119, ADGRF3, FBRS, DEK, PSG6, NPAP1, B4GALT4, CCNT2, VPS52, BRSK2, CSN2, PEG3, TEPSIN, LRFN2, SOCS1, IFI27L2, MSI2, PLD6, CTCFL, STAT6, MEX3B, BEND4, SOX9, PCDHGA7, SYTL3, NACA, DMRTA1, MBD3L1, USP42, PCDH20, HOXD13, RYR3, IRF9, DDX10, RALGDS, CEP126, CELF1, TLE2, SPHKAP, DOP1A, GARNL3, CYP2S1, ANAPC5, ZPLD1, C12orf43, TNFRSF1B, MYRIP, SYT6, NEDD1, NPC2, FAM149A, SH3RF1, DKKL1, SUCLA2, NR1H2, CCDC85A, C1orf52, RERE, CCDC92, NRDC, NKTR, TTC9B, SAMD4A, NMB, ZFC3H1, TEX101, SH3RF3, FTSJ3, PUM2, PCDHGC4, ZNF438, WNK1, HLA-C, MTCL3, KIF21A, SMG5, KIF16B, ESPL1, SCN5A, GPR137C, VNN1, SHISA2, FOXR1, OPA1, BRWD1, PCDHB3, PHC1, PLEC, NCOA7, CASKIN2, LMAN1L, SLC25A21, ZNF233, TUBA1A, PTPN13, GHRHR, CFAP92, FCHO2, BRD3, SLC2A10, JUND, UBR4, CACHD1, ING3, L3MBTL1, SALL1, CDH7, SPHK2, SPIB, EXOC2, MESP2, SPPL3, KCNH3, IL9R, MXI1, TPD52L2, PGAP1, KLF14, ARHGAP33, TPM4, DDX20, ASXL3, MLLT3, ZCCHC8, FBRSL1, NAP1L3, ATXN2, BNC1, SYN3, BPTF, ABL2, KIF12, UACA, PAXIP1, STK31, SECISBP2L, DYTN, SLX4, SCN1A, GNL3, GSE1, SLC67A2, EIF3G, RAD9A, KSR1, C14orf132, LMTK3, ZNF148, AHCTF1, NOL7, FBXL4, SART1, KLC2, INKA2, HACE1, KIF1A, ZNF219, MPRIP, GLYCTK, SENP7, STX12, DDX3X, TAF1C, MAGEB6B, SLC52A1, FGD6, PAK1, NFE2L1, IRF7, PHLDB1, PRKD2, ARHGEF11, MYLK, KDR, FRMPD1, CWC22, FAM90A1, ITPKB, ZNF441, SCN3A, E2F4, SLC35F5, RYBP, GAREM2, BRD2, ELF1, AGAP2, TLE3, PLPPR2, KMT2D, APC2, CEP164, INSC, SSUH2, PLXNA1, PLEKHG2, FANCM, DIS3, RSPH9, MAGEA8, DNAH14, FAT4, EZR, PDZD2, MYT1L, MVB12B, TPBG, GFER, LCN9, SP8, USP40, HCN4, QRICH2, ARHGAP12, FAM221A, VPS13B, RPAP1, RANBP10, SLC35G6, ESYT3, ARHGEF16, PRRC2A, MYO18A, ZC3H18, WASF2, RAP1GAP2, USP30, ATN1, LOXL1, ANK3, PRKD3, ACSM6, ANKRD31, CIMAP2, STARD10, THY1, TET1, CCDC177, PCDHGB2, PLAGL2, TSC22D2, MED19, KIAA0753, DDHD1, TMEM59, NCOA4, ULK2, NPAS4, RTN4RL1, USP29, SEZ6, ARHGAP20, OGFOD3, MT-ND4L, MDN1, FMNL1, SLC25A41, BCL9L, PRR19, GRIK2, TBC1D8B, DNAJC5, ZIC5, PSG1, BMAL1, DNAJA4, BICRA, MARVELD2, ELAC1, ABL1, SUSD3, BTC, TRIM4, PLXNC1, LRRC41, DMXL1, ZNF784, NRK, ALB, DYM, FAM117A, FOXN3, EIF2B4, C1orf185, PSG4, ZSWIM8, MCPH1, ACD, SH2D4A, BPIFB3, KIF22, ACTL9, MALT1, GAS2L1, LYST, PSG5, PSG11, NCOR2, GPCPD1, NR4A1, COPB1, CDC25B, KIAA1210, ATRIP, ICE1, UBN2, FEZ1, NUTM1, PCDHB11, DNAJC17, CELSR2, PIK3IP1, BORA, AGER, A2M, SLMAP, SLC9A7, CCDC121, HSF5, FBN3, MAGEB16, ITPKC, GLS, ANKRD66, CACNG2, SEC14L1, FSBP, SETD5, KMT2A, NPHP4, STAG3, DCAF8, ACO2, LRP10, NEB, TTYH2, DENND2A, FHIP2B, GPR75-ASB3, ZC3H6, PVRIG, DDX31, SKIDA1, SACK1H, ZNRF3, PRDM6, CXCL5, ARID4B, ARL6IP4, ZNF84, AP4E1, PCDHGA5, PCOLCE2, RMND5A, WHRN, AFP, MORC1, RAD51B, TMEM151B, COPS4, AR, ZNF398, MEF2A, SEMA5B, MUTYH, CELF4, RNFT2, FBXL6, PAK3, RPGR, PALM3, PRDM2, MEIOSIN, PRRC2B, GPRIN2, FOSL2, DUSP21, SLC29A2, ASB3, FAM90A7, TRIL, NUP210, DONSON, MAGEC1, ATXN7L1, METTL3, DDIT4, KIFC1, SYNRG, EVA1C, TACC1, BARHL2, SHB, HSPB7, FLT1, RXRB, KNDC1, CFAP221, NAV2, ARID1B, VCF1, IPO11, CFH, SLCO2B1, CBX2, KIF7, SLA2, ESRRA, TBXT, RPP14, REC8, LMNB2, PLEKHS1, CASZ1, GUCY2D, MC1R, MNDA, OR1S1, TSPAN4, RHPN2, TRAPPC10, PEX3, UBR5, RBM19, DEDD2, C8orf82, SYNJ1, CLIP1, TLR9, NCKAP5, NCDN, FOXP3, WDR11, MCC, PDK1, CHRND, SPMIP3, COIL, TAS2R60, CCR10, TRIM77, PKD1, MINDY4, RFXANK, ZNF318, PGR, SGTB, EDC4, MAPKAPK3, APPL1, AFF4, HABP2, DENND2B, NFXL1, PCDHB13, ADGRV1, KRT76, LZTS1, MUC17, ZNF256, TPCN1, OR6V1, TYK2, ESRRB, GLCCI1, UIMC1, SLC9A4, GREB1, SLC43A3, MAPKBP1, SLC35B2, GLB1L2, MYO15B, UCP3, FAM199X, RADIL, SH3TC1, MMADHC, ATF6B, MRTFA, POP7, RGS20, FAM133A, PPP2R5A, MACROD2, ZNF512, MICALL1, PTPRN2, TRIM33, ARSA, LRIG3, SPRED3, PNISR, CAMTA2, ZNF503, MBL2, SERPINA6, LAMA1, SCN2A, PLXNA3, RFC4, RYR1, ZBTB8B, DMRT1, C11orf21, ZNF417, HIVEP2, PLCD4, ALPG, TLR3, RBBP6, TMBIM6, ZBED11, SH2D3A, CFAP97, UGT2B11, ZG16B, KIAA0319, FBXO3, BTN2A2, ITIH6, LZTS2, KIF17, DIPK2B, WWC2, SLC35G5, GRM1, ARFGAP2, CDH3, ANKRD17, FGF5, FOXD3, IRF3, SKI, FRY, CSN1S1, AAK1, RSU1, C2orf81, TDRD7, DCHS2, GRIN3A, NXPE1, BMAL2, STXBP1, RNF123, PJA1, PPFIA1, CLDN14, EHHADH, IGF1R, CRAMP1, WDCP, KIAA0232, HIVEP3, BRD10, METTL25, HMCN2, CREB3L2, HMX2, DENND4C, ECT2, RNF150, LONRF3, DNM2, RACGAP1, TTC7B, PTPRZ1, HOXD4, PCDHGC5, CYP3A43, HOXB2, DUOX2, CEP20, APLF, MTMR11, ALS2, C5, HYAL3, NBEAL1, CIRSR, DMD, PLCH2, DOK7, TRPM7, DNAAF6, MUC22, DGKZ, MYO5B, ZCCHC10, TCF4, PDE4DIP, ATP2B2, OR4K5, COL4A6, CALD1, PCDHGB5, EYA1, ANKAR, AMER3, IQSEC2, CSNK1G1, ZXDA, KNTC1, ATOSA, OR5AC2, HEMK1, MAP1A, TRPC1, HIRA, PSG2, PHTF1, OPN3, GHDC, KIAA1549L, WWC1, PAPOLA, EML3, TSC22D1, RNF43, MARCO, PTPN12, C2CD2L, ARHGAP22, NCKAP5L, LGR5, GBF1, IRS1, ORC2, SRRM4, ARMCX1, MEI1, SCAF1, PROSER1, LRIF1, AMIGO3, KIAA1549, CNOT1, CEP350, FAM170B, NUP98, PDGFRB, DLG5, TMED7, GLI3, SELENOV, UNC5B, BCOR, POM121C, ZNF414, APOOL, CSMD2, KRT16, UHMK1, MARF1, NAALADL1, RNF169, LRRC66, IDUA, FNIP2, SPDYA, KL, CPNE3, ZFHX3, SYMPK, GDF1, PZP, ULK1, RNF31, MAP3K7, TMEM116, OTX1, TP53BP1, PDPN, TRABD2B, ATP2B4, RUNX1T1, CDKN2AIP, HAVCR2, SHROOM3, STAC2, KLF4, MRGPRX2, IKZF1, DGKD, MAMDC4, ARHGAP30, CMTR1, HOMER3, TBX20, MCTP1, OR10X1, LRP5, DCLK3, NCKAP1, POLE, DDAH2, SH3PXD2A, WDR12, SH2D3C, ATP8A1, BBC3, WDR36, NRXN3, FHDC1, FCHO1, PCDHGA10, OSCAR, PCDHB9, APC, CFAP43, GAL3ST4, GPR152, IL12RB2, ARHGEF3, TEF, KRT35, PPIG, BRWD3, PDE11A, MATR3, RIMS4, STH, DCTN1, NPAS1, AFF2, RPS17, PLTP, KRTAP1-5, RNF182, MIIP, MTMR14, ATP13A1, RASSF4, PWWP3B, USP11, LRRC40, ZFP36L2, ST13, PEX14, CDH12, PCM1, FAM193A, CABIN1, C11orf87, UBE4B, UBE2J1, CD99L2, PSMD2, SLC18B1, CEP152, COP1, RNF40, MADCAM1, BRD1, PRICKLE4, ASGR1, TMEM201, ATPAF2, FAM193B, ABHD12, RNF141, ZNF598, SPTAN1, SH3KBP1, KCNE4, PCDH15, ZFP36L1, POU2F1, SLITRK1, ADAMTSL2, MBTPS2, BOD1L1, TIAM2, TMED7-TICAM2, SALL2, RAPGEF6, KLF11, FOXD1, MEX3C, MUC15, ABCC9, NICOL1, FHOD3, PPP1R9A, HPS5, ITPR2, DCAF5, NRG2, TRPM8, ZBTB3, CTTNBP2NL, CARM1, LRRC24, CCM2, EDC3, DDX28, CACNA1S, INO80, MPDZ, CLMN, SATB2, CHN2, PEAK1, PLCH1, ARID3B, LEKR1, SRR, RPRD2, BLTP2, COX18, SEC31A, ZMYND8, GARIN1B, TBC1D2, KLK3, ZNF583, CEP43, NUP155, SERPINA3, GRIK4, SELENOS, BAG3, PDGFB, RGS22, TENM4, E2F1, ANK2, ZSWIM1, SLC25A25, MINDY2, SCN4A, CALHM5, RPS6KA5, AK1, GP5, ABCG8, SRCAP, TBX1, USF3, SYT14, RTF1, SCAF8, CYP3A5, SEC16B, RGS14, KIAA1671, DAB2IP, CSE1L, TNNI3K, PUS7L, TNS4, CDC14A, SCN8A, CECR2, ZNF687, ADCYAP1R1, CIPC, SH3D19, MACF1, EPS15, CDSN, WFDC8, ASCC3, METTL27, FBXL7, ZNF581, PWWP2B, HOXA5, SYNE2, LOC102724971, RHOC, NOL4, RAPGEF2, THRA, C1QL2, TFF3, SLCO2A1, MEAF6, CDH1, CELSR3, ZXDC, SAMD9, BCLAF1, PRRT3, KCNMA1, HTR2A, MED4, HDAC9, NUP188, ALPK2, CTDP1, PCDHB5, OLIG2, XIRP2, TRIM69, SP1, CSF1R, SAG, ERBIN, TBX18, RSRC1, CAMSAP1, KDM6B, PKHD1, ATP8B4, VWA2, TRIM24, DMBT1, CEP295, FPGT-TNNI3K, LRP6, MED1, TMEM38A, ANAPC1, PUM1, FAT3, CNOT3, FEM1C, CREBBP, HSF1, DCDC1, CAMSAP3, SH2B3, SGCZ, SLCO4C1, TRAF7, POGZ, AKAP6, PRMT9, ZBTB11, ZNF799, DIPK1B, GIT2, ENTREP3, ADPRH, TXNRD1, KRTAP1-1, ADGRB2, XKR4, PRAMEF2, MEGF10, C6orf62, PASK, RAB33B, MAPK7, PTPN22, CTRL, SNAPC4, FYN, PGBD5, GALK2, XPNPEP1, C19orf33, EIF4G1, CLIP4, ELAVL1, TUT7, SBF1, KCTD2, SLC4A1AP, AKAP7, VIRMA, ARHGAP10, MOG, RBM7, PHF1, ATXN7L2, SMCR8, ZFHX2, SNF8, PCDHGA2, IQGAP2, LTN1, FES, CHRM1, PPP2R5D, NHSL2, OVCH1, MBD5, GSX2, ZDBF2, FGFRL1, SMARCAD1, SLC25A40, SPAG9, SLC36A3, EPHX2, MYBL2, EPB42, TRMT1L, SLC35G4, EZHIP, PCDHB16, ODF4, TMEM89, PCDHGB7, GSS, PPP1R12B, PCDH8, NHEJ1, MTMR1, CLCN2, JPH1, TRIOBP, FAM90A10, KRT15, TYW1, GDF6, AQP10, TECPR2, IFIH1, SIKE1, NRG3, RPUSD1, FRMD5, ZC2HC1C, CYFIP1, PRKDC, FAM90A26, HAUS6, COMMD7, PHF2, PRR36, CTNNAL1, TMEM161A, TLE1, KLF18, ARID1A, SESTD1, BCORL1, DMWD, BRDT, ATP1B3, CARMIL1, NEK4, OAS2, NBEAL2, PCSK9, ZCCHC7, ARHGEF10, NISCH, ZFYVE28, MED22, SPAG17, MAST3, DNAJC6, RUSC2, PCDHGA3, RAPH1, PRTG, LONRF2, EAF2, RIF1, DSPP, CCDC136, PCDHB12, HLX, SNCA, RNF10, S1PR4, MUC19, MAN2C1, PPP4R2, GTF2E2, ZNF197, RCAN1, PKD1L1, LRFN4, BTAF1, HOXC10, USP9X, HEATR1, STAT2, DGLUCY, TM4SF5, ATR, IL37, ENTPD7, PKP2, HDAC7, HASPIN, SHE, MEPE, TACR3, PCNX3, WNK3, ADAMTSL1, ECI2, ADGRA2, NCAN, SLC6A12, POLI, MTO1, UBQLN2, KIF3A, IGDCC4, KLHL33, CD300LG, TMEM63B, CLEC20A, B3GNT8, RAI14, SLC35E4, USP4, ARHGAP21, HIPK2, POU4F2, SH2B2, FRYL, SYNPO2L, TPM1, RELL1, PRKAG3, ACSL3, KCTD12, IQCB1, MEX3A, TMEM245, NRF1, MYCT1, NRG1, NCAM2, TOPORS, PER3, ZMYM3, PPRC1, FBXO10, USHBP1, TACC2, RAD54L2, RTP5, CKAP4, TPR, BIVM-ERCC5, PLEKHG7, PDPK1, MAST1, ZSWIM6, FAAP100, RIPK4, TSLIG2, KCNB2, FAM220A, P2RX6, TMEM145, RAD51C, ZNF653, PCLO, TTLL7, ASH1L, TPP2, CIC, BHLHE22, CASS4, ZNF385B, IL27RA, ARNT, CRTC2, GPBAR1, ETAA1, SHISA6, ITCH, RUBCNL, SCN11A, TNFRSF21, VAC14, MAGEA10, JCAD, UBE4A, CDH23, IDO2, RASGEF1B, CARD10, HADHA, EAPP, TUBGCP5, PCDHGB4, TEX44, MICALL2, AMMECR1, MYOCD, DENND4B, SPN, UTY, LAYN, SLC26A8, LRIG1, PGAP3, TSC1, FADD, RFTN2, OMA1, RTN3, ATF7IP, EVPL, PDLIM2, PIK3R5, TRIR, MN1, GJA5, LDB1, CACNA1C, FBXL12, TENM2, SGO1, TMEM33, NBEA, FRMD4A, CFDP1, FBXL19, MAST2, COL1A2, CCDC60, NFKBIA, BAHCC1, IER2, MLIP, PLAGL1, COL12A1, CNTNAP3, NCOA6, ALPL, LCT, RBBP8NL, FAM133B, PCDHB7, CACNA1F, CCDC57, DNAI4, IRF2BPL, OR10Z1, TGIF1, XPO4, PCDHB6, OOSP2, RBM23, N4BP2, GTSE1, TNFAIP2, VDR, EVC, KLB, TMEM270, KAT6B, TIRAP, ARHGAP23, DLX3, DICER1, ZNF891, MYO10, SNX7, MYMK, ADA2, MLLT6, RPS6KB2, SERPINA10, REM2, TELO2, TNK2, ABCA2, LRRIQ4, FGFR4, DDI2, CYP7A1, TENM3, NR0B2, HADHB, PROM2, CHST3, AREG, SPRY3, FAM43A, SNX2, WIZ, CROCC, MGA, HDGFL2, JMJD6, INS-IGF2, PRRT4, NOLC1, NSD1, SCGB3A1, PLEKHG4, DYRK1B, HEATR5B, PRAG1, AMBRA1, MEPCE, ARHGEF12, IPO7, KCNN3, RNF135, RHOBTB2, PKP3, SPECC1L, ASXL1, SCARF1, CPZ, LIMA1, GABRE, CDHR5, ZNF443, SOX4, GDF15, AHDC1, CDH8, ZBTB48, ZNF469, SKAP1, PITRM1, MDGA1, CUX2, AKIRIN2, ZNF496, PTGER4, ICAM5, ADNP, PALB2, SCHIP1, FAM90A8, SSRP1, CNTNAP4, NEK10, TIAM1, PCDHGA1, ARAP1, JAZF1, TANC2, ICAM3, FNDC1, BAZ1A, PCDH7, COMMD1, BSND, OSBPL6, PEX26, SDK2, DNAH3, TRAPPC14, AKR7A2, TRIP11, IST1, PRICKLE1, BMPR2, EVX2, SCRIB, CACNA1E, EEF2KMT, TRIO, CRY2, SLC7A4, PDE7A, XPO1, EPHA6, TRIM71, NCOA3, PCDHGA4, TYRP1, SNX9, NACAD, NAP1L1, DAPL1, NCBP3, RIMS2, FIZ1, KIF11, MROH8, RNF126, TMEM175, OGA, TNKS, TMEM132E, STAB2, PRB4, ATP1A3, MUC6, LRRC26, SLC7A13, KLF16, NPC1L1, SLAIN2, ESYT1, TTYH1, FLT3LG, LMO7, UCP2, MROH2B, ZMYM5, SRRM3, ZNF502, GPR39, ZBTB4, CHD9, CCSER2, PABIR1, RRP8, TTF2, MUCL3, SERPINF1, GPR180, GLI1, MUC12, TYW1B, DUOX1, PRR13, TUBGCP6, TMEM67, ALG14, SBNO2, TMTC1, AFF3, RLIM, SYBU, SMCO1, ANKRD13B, FOXR2, RNASE11, PLEKHG4B, GUCY1A2, SCN10A, RNF19A, B3GALT4, PPP1R3A, ST6GAL1, BLOC1S3, DBNDD2, CYP4F12, PPP1R12A, RBM20, PRMT2IP, FARP1, CHEK2, TMEM40, RIMBP2, CHD1, DPP3, RTBDN, BRINP3, VPS33A, OTUD7A, TCF20, MAN2B1, VPS13A, PRR5L, CDK10, CADM3, SCN9A, ICA1, PHF20, MTOR, DNER, PCARE, KCTD19, BLTP1, CD53, SPACDR, RETREG1, RBM10, MARK3, DOCK8, ZNF850, NAV3, SPG11, GTF2IRD1, HEG1, PIGC, ZNF830
